Paper: PMC7938259
Gene lists read by software from the paper's tables and supplementary files (Rummagene). Names were converted to human gene symbols, whatever the organism studied; row order is not kept.

Column: 3947350.f2.txt--Details_for_DEGs_analysis
Caption: Supplement Table 2: details for DEG analysis on the T2DM-related module (including official gene symbols, mean expression levels, log fold change, p value, and adjusted p value for DEGs)  Click here for additional data file
Genes (87): ABCA8, ABCC8, ACSL5, ADAMTS9, ANXA10, APOD, ARG2, ATP2A3, BDKRB1, BPIFC, C7, CASR, CELA3A, CEMIP, CHL1, CLDN18, CLMP, CNIH2, CNTN4, CRISPLD2, CTSE, CXCL12, DCN, DPT, EDNRB, ELAVL4, ENTPD3, ERO1B, FFAR4, FGF2, FGFBP1, G6PC2, GLIPR1, GLP1R, GLRA1, GPC3, GPM6A, HADH, HGF, IAPP, IL11, IL13RA2, IL1R1, IL1R2, IL24, IL33, IL33R, IL6, KLHL41, KYNU, LAMC2, LIF, LRRTM3, MAFB, MEDAG, MFAP4, MMP10, MMP3, NKX2-2, OGN, OTULINL, PCK1, PCSK1, PDGFRA, PFKFB2, PGC, PLAU, PLCXD3, PPM1E, PPP1R1A, PTGS2, RASGRP1, RGS9, ROBO2, SERPINF1, SFRP4, SLC2A2, SLC6A14, SMOX, SPON1, ST18, SYT13, TAGLN3, TGFA, THBS2, TMPRSS4, VSIG1
